Source: Rummagene, which extracts columns of genes from supplementary tables. Genes are given as human symbols even where the study used another organism, and not in the table's order.

Genes (9): CACNG3, CHST11, FOXO3, HRK, NUAK1, PIGT, RD3, RNFT2, TMEM263
Column: nihpp-2025.06.11.25329426v1.nxml-Table_2-Unnamed_5

Genes (8): CCDC9, CDKL3, GSX1, KARS1, KAT5, PXK, SALL3, SH2B2
Column: media-1.pdf-6-gene

Genes (10): AP1AR, CHST7, CMTR1, COL25A1, H2AB1, IFITM2, PAK1, RIPK1, SLC10A2, XXYLT1
Column: media-1.pdf-7-gene

Genes (10): ANKRD34A, CELF4, DDX42, DEPTOR, IFIT1, INTS13, PPIAL4C, RASSF9, RFPL4A, TINF2
Column: media-1.pdf-8-gene

Genes (7): BIRC6, FAM163A, LAT2, NXT1, OLIG1, WDR48, ZNF41
Column: media-1.pdf-9-gene

Paper: PMC12191100
